Paper: PMC11906355
Gene lists read by software from the paper's tables and supplementary files (Rummagene). Names were converted to human gene symbols, whatever the organism studied; row order is not kept.

Column: 41588_2025_2089_MOESM4_ESM.xlsx-ST1-Unnamed_1
Genes (636): A1BG, A2M, ABCA1, ABCC2, ABI3BP, ACAN, ACE, ACOT11, ACTN1, ACTR3, ADA2, ADAMTS2, ADAMTS5, ADAMTSL2, ADAMTSL4, ADARB1, ADGRF5, ADIPOQ, AFM, AGT, AHSG, AK9, AKAP14, AKAP9, AKT3, ALB, ALCAM, ALDOA, ALDOB, ALPL, ALX1, ALX4, AMBP, ANG, ANGPTL3, ANKRD11, ANPEP, ANTXR1, ANTXR2, ANXA5, AOC3, APCS, APMAP, APOA1, APOA2, APOA4, APOA5, APOB, APOC1, APOC2, APOC3, APOC4, APOD, APOE, APOF, APOH, APOL1, APOL2, APOM, ARHGAP11A, ARHGAP23, ARHGDIB, ARHGEF16, ARHGEF37, ARL6IP5, ARPC5, ASGR2, ASH1L, ATP10A, ATP5F1B, ATXN2L, AUNIP, AURKC, AXL, AZGP1, B2M, B3GNT2, B3GNT8, B4GAT1, BAIAP3, BASP1, BCHE, BLTP1, BOD1L1, BPIFB1, BRWD1, BSG, BST1, BTD, C18orf63, C1QA, C1QB, C1QC, C1QTNF3, C1R, C1RL, C1S, C1orf56, C2, C3, C3orf85, C4A, C4B, C4BPA, C4BPB, C5, C6, C7, C8A, C8B, C8G, C8orf89, C9, CA1, CACNA2D1, CADM1, CALD1, CAMP, CAPN5, CAPS2, CARD9, CAT, CCDC126, CCDC186, CCDC7, CCIN, CD109, CD14, CD163, CD248, CD36, CD44, CD47, CD58, CD59, CD5L, CD93, CD99, CDC5L, CDH1, CDH13, CDH2, CDH5, CDH6, CDK4, CDS1, CDSN, CETP, CFB, CFD, CFH, CFHR1, CFHR2, CFHR4, CFHR5, CFI, CFP, CHAD, CHAT, CHD7, CHGA, CHL1, CHMP7, CHST9, CILP2, CIMIP2A, CIP2A, CKM, CLIP1, CLTC, CLU, CNDP1, CNDP2, CNN2, CNTN4, COL11A2, COL18A1, COL1A1, COL1A2, COL3A1, COL6A1, COL6A3, COLEC10, COLEC11, COMP, COQ8A, CORO1A, CORO1C, CORO6, COTL1, COX18, CP, CPB2, CPN2, CPQ, CPSF1, CR2, CRHBP, CRISP3, CRP, CRTAC1, CRYBG3, CSF1R, CST3, CST6, CTBS, CTNNB1, CTSD, CTSS, CYB5R3, DAG1, DCD, DCDC2, DDR1, DDTL, DNAAF5, DNASE1L3, DNMT3L, DPEP2, DPP4, DSCC1, DSG2, DYTN, ECE2, ECM1, EFEMP1, EGFR, EIF5B, ENG, ENO1, ENPP2, ERP44, ETFBKMT, ETNK2, EXT1, EXTL2, F10, F12, F2, F7, F9, FAH, FAP, FAXDC2, FBLN1, FBLN5, FBN1, FCGBP, FCGR3A, FCGR3B, FCN2, FCN3, FETUB, FGA, FGB, FGD6, FGFBP2, FGFR4, FGG, FGL1, FHL1, FHL3, FITM1, FKBP15, FLNA, FN1, FRMPD1, FSTL1, GALK2, GALNT13, GANAB, GC, GGH, GHR, GLIPR2, GNPTG, GOLM1, GOLPH3, GOT1, GP1BA, GPLD1, GPN3, GPNMB, GPX3, GRM5, GRN, GSN, GSR, GSS, GSTA1, GSTO1, GTF2IRD2, H6PD, HABP2, HBA2, HBB, HBD, HBE1, HEG1, HEPHL1, HGFAC, HK1, HLA-B, HOOK1, HP, HPD, HPR, HPX, HSPA4, HSPA5, HSPB1, HSPE1, HSPG2, HTR1D, HYDIN, HYOU1, ICAM1, ICAM2, ICOSLG, IDH1, IDH3B, IGF1, IGF2, IGF2R, IGFALS, IGFBP1, IGFBP2, IGFBP3, IGFBP4, IGFBP5, IGFBP6, IGFBP7, IGLL1, IGLL5, IL1RAP, IL6ST, INHBC, IQGAP2, ISLR, ISX, ITGA2, ITGB1, ITIH1, ITIH2, ITIH3, ITIH4, ITLN1, IZUMO2, JAKMIP3, JCHAIN, KANSL1L, KCNA4, KDM5C, KIAA1958, KIF11, KIF21B, KIF25, KIT, KLF3, KLHL10, KLKB1, KNG1, KRT86, KRTDAP, L2HGDH, LAMB1, LAMP1, LAMP2, LASP1, LBP, LCAT, LCN2, LCP1, LDHA, LDHB, LEFTY2, LGALS3BP, LILRA3, LIMS1, LLGL1, LMLN, LOC102724971, LOXHD1, LRG1, LRIG1, LRIG3, LRP1, LRRC4, LTA4H, LTF, LUM, LYVE1, LYZ, MAGEB6B, MAGED1, MAGI2, MAN1A1, MAN1B1, MAP2K7, MAP3K20, MARCO, MARK4, MASP1, MASP2, MB, MCAM, MCOLN3, MCTP1, MDN1, MEGF10, MET, MINPP1, MMP16, MMP2, MMP9, MMRN2, MRC1, MRC2, MROH2B, MRPS34, MSN, MYH2, MYH9, MYOC, N4BP2, NAGLU, NAGS, NCAM1, NCAM2, NCOA4, NDST3, NEBL, NECTIN1, NEO1, NEURL1B, NIPBL, NKRF, NKX3-1, NME3, NOMO3, NOTCH2, NOTCH3, NPC2, NRP1, NSRP1, NTNG1, NUP210L, OAF, OGN, OIT3, OLFM1, OMD, OR2M4, ORM2, OSBPL5, OSMR, PADI1, PALB2, PAM, PANX2, PARK7, PCDH12, PCGF1, PCOLCE, PCYOX1, PDCD6, PDCD6IP, PDS5A, PEBP4, PEPD, PGAM1, PGK1, PGLYRP2, PI16, PIBF1, PIGR, PKM, PLA2G7, PLCE1, PLD4, PLG, PLTP, PLXDC2, PMPCA, PMS1, PNPLA8, PODXL, PON1, PON3, POSTN, PPARD, PPIA, PPP1R12B, PRAP1, PRDX2, PRG2, PRG4, PROC, PROCR, PROS1, PROZ, PRPF19, PSMA1, PSMB6, PSMB8, PTGDS, PTPRC, PTPRF, PTPRG, PTPRJ, PTPRM, PTPRS, PXK, PYGB, PZP, QSOX1, RARRES2, RASGRP3, RBIS, RBP4, RFLNB, RGS12, RGS22, RNASE1, RNASE4, RNF20, RNH1, ROBO4, RTN4RL2, RUNDC1, S100A6, S100A8, S100A9, SAA1, SAA2, SAA4, SAE1, SAP18, SCGB1A1, SCGB3A1, SCLT1, SCML2, SELENOP, SELL, SELP, SERPINA1, SERPINA10, SERPINA11, SERPINA3, SERPINA4, SERPINA5, SERPINA6, SERPINA7, SERPINC1, SERPIND1, SERPINF1, SERPINF2, SHBG, SHH, SLC24A1, SLC4A1, SLC6A2, SLC7A11, SNED1, SOD3, SP100, SPARC, SPARCL1, SPATC1L, SPG11, SPP1, SPP2, SPR, SPTBN5, SSC5D, ST3GAL6, STXBP5, SULT1C4, TAF3, TAGLN2, TALDO1, TBC1D14, TBC1D30, TCF24, TCN1, TCTN3, TDP1, TELO2, TEX15, TF, TFPI, TFRC, TGFB1, TGFBI, THBS1, THBS4, TIMP1, TKT, TMC8, TNC, TNXB, TPM1, TRANK1, TRIM35, TRIM42, TRPM2, TSHZ3, TTC24, TTR, TUBA1C, TUBB1, TXN, UGGT1, UGP2, UMOD, UVSSA, VASN, VCAM1, VCL, VNN1, VTI1B, VTN, VWA5B2, VWF, WNT16, WRAP73, YTHDC2, YWHAH, ZNF462, ZNF506, ZNF518A, ZNF551, ZNF732, ZNF774, ZSCAN32, ZYX

Column: 41588_2025_2089_MOESM4_ESM.xlsx-ST2-Unnamed_1
Genes (227): A1BG, A2M, ABCC2, ABI3BP, ACAN, ADAMTS13, ADAMTSL4, ADIPOQ, AFM, AGT, AK9, ALCAM, ALDOA, ALDOB, ALX4, ANG, ANGPTL5, ANTXR2, AOC3, APCS, APOA1, APOA2, APOB, APOC1, APOC4, APOD, APOF, APOM, ARL6IP5, AUNIP, AZGP1, B2M, B3GNT8, B4GALT1, B4GAT1, BCAR3, BPGM, BPIFB1, BST1, C2, C3, C5, C6, CAPS2, CAT, CC2D2A, CD248, CD44, CD59, CD93, CDH5, CDSN, CETP, CFD, CFH, CFHR2, CFHR5, CHAD, CILP2, CKM, CLU, COL11A2, COL1A1, COL1A2, COL6A1, COLEC10, COMP, CP, CPN2, CPQ, CPSF1, CRP, CSF1R, CST3, CST6, DAG1, DNASE1L3, DPP4, DSG2, EHD3, ENPP2, ETFBKMT, ETNK2, F10, F12, F2, F7, F9, FAH, FAP, FBLN1, FCN2, FETUB, FGFBP2, FGL1, FHL3, FITM1, FLNA, FRMPD1, GALNT13, GC, GP1BB, GPLD1, GSN, HBA2, HBB, HBD, HEPHL1, HGFAC, HP, HPR, HPX, HSPA4, HSPB1, HSPE1, HTR1D, IDH2, IGF1, IGFALS, IGFBP1, IGFBP3, IGFBP5, IGFBP6, ITGA2, ITGB1, ITGB3, ITIH1, ITIH2, ITIH3, ITIH4, KIT, KLF3, KLKB1, KNG1, KRT1, LAMP2, LCAT, LDHB, LGALS3BP, LIMA1, LIMS1, LIX1L, LTF, LUM, LYZ, MAGEB6B, MAN1A1, MAP2K7, MAPRE2, MB, MGP, MINPP1, MMP16, MMP2, MROH2B, MTSS1, MYH9, MYL1, NCAM1, NID1, NSRP1, OLFM1, OMD, OSBPL5, PCOLCE, PCSK9, PCYOX1, PDLIM1, PEBP4, PI16, PIAS4, PIGR, PLG, POSTN, PRG4, PROC, PROCR, PSMB6, PTGDS, PTPRB, PTPRG, PTPRJ, PZP, RAB27B, RBP4, RFLNB, RTN4RL2, SCG2, SCGB3A1, SELL, SERPINA10, SERPINA11, SERPINA3, SERPINA4, SERPINA5, SERPINA6, SERPINA7, SERPIND1, SERPINF1, SERPINF2, SHBG, SHH, SPP1, SPP2, SPR, SSC5D, TCP11L2, TF, THBS4, TLN1, TMC8, TMEM131L, TNC, TNXB, TRPM2, TSHZ3, TUBA4A, UIMC1, UMOD, VASN, VCAM1, VNN1, VTI1B, VTN, ZGRF1, ZNF518A, ZSCAN32

Column: 41588_2025_2089_MOESM4_ESM.xlsx-ST4-Unnamed_5
Genes (533): A2M, AAR2, ABCA2, ABCA8, ABI3BP, ABO, ABRACL, ABTB2, ACE, ACSM4, ACSS1, ACTL6B, ADAMTS12, ADAMTS13, ADAMTS3, ADAMTSL2, ADAT2, ADGRG6, ADIPOQ, AGA, AGT, AHNAK2, AIG1, AKNA, AKR1A1, ALG6, AMBP, ANAPC2, ANG, ANKRD28, ANPEP, ANXA5, ANXA9, AOC3, AP1G1, AP3S2, APEH, APIP, APMAP, APOA1, APOA5, APOB, APOE, APOH, APOL1, ARNT, ASAH1, ASB4, ASIP, ASPM, ATF6, ATP6V0A1, ATRN, B3GNT8, B4GALNT3, BCAM, BCL3, BHLHE40, BNIPL, BSN, BST1, BTD, BTN3A3, BUD13, C12orf57, C12orf60, C1QTNF7, C1R, C1RL, C1S, C1orf105, C1orf53, C2, C2CD2, C2orf42, C3, C4BPA, C6, C7, C8A, C8B, C8G, C9, CACFD1, CACNA2D2, CALB2, CAMP, CAST, CAT, CAVIN1, CC2D2A, CCDC152, CCDC87, CCK, CCR10, CD109, CD14, CD36, CD38, CD59, CDAN1, CELSR3, CENPP, CEP112, CEP250, CEP85, CETP, CFH, CFHR1, CFHR2, CFHR4, CFHR5, CHL1, CHMP4B, CHST13, CIB1, CLBA1, CLPTM1, CNBD2, CNDP1, CNN2, CNTN1, COG2, COL18A1, COL27A1, COL5A1, COL6A3, COL7A1, COLEC11, CP, CPN1, CPN2, CPNE1, CR1, CRB1, CRISP1, CRP, CRTAC1, CRYBG2, CRYGS, CST3, CST7, CTSB, CTSD, CTXND2, CUBN, CUTC, CXCL6, CYB5R4, CYP20A1, CYP4F22, CYP4V2, DAG1, DBH, DBI, DCAF7, DCBLD2, DCHS2, DEFB115, DENND11, DENND1B, DGKG, DHODH, DHX38, DLGAP4, DNAJB11, DNM3, DNMBP, DNMT3L, DNTTIP1, DOK7, DPYD, DRAM1, ECM1, EDEM2, EFEMP1, EHD3, EIF6, EMG1, ERAP1, EZH1, F10, F11, F12, F13A1, F13B, F2, F5, F7, FAM149A, FBXL5, FBXW5, FCGBP, FCGR2A, FCGR2B, FCGR3B, FCN1, FCN2, FCN3, FCRLA, FCSK, FGD3, FGFR4, FGL1, FHIT, FIRRM, FN1, FOXI3, FUCA1, FUCA2, FUT2, G6PC1, GABBR1, GATD3, GBGT1, GC, GGH, GGT7, GLIPR2, GLT8D1, GLT8D2, GMNC, GNGT2, GNPTAB, GOLPH3L, GPANK1, GRAMD1B, GRK6, GRTP1, GSS, GSTO1, GSTO2, GSTP1, GTF2H1, GYS2, H6PD, HABP2, HEMK1, HFE, HGFAC, HHLA2, HK3, HLA-B, HLA-DPA1, HLA-DQB1, HLA-DRA, HLA-DRB1, HM13, HPS5, HPX, HSP90B1, HSPA1B, HYDIN, ICOSLG, IGF2R, IGFBP3, IGFBP7, IL1RAP, IL34, IP6K2, IPPK, IRF4, IST1, ITGA2, ITGAX, ITIH3, ITIH4, ITLN1, JAKMIP3, KCNIP3, KCNT2, KDM2A, KDM2B, KLHL8, KLKB1, LAMP1, LBP, LCN10, LDAH, LDHA, LGALS3, LILRB2, LMAN2, LNPEP, LPA, LPCAT3, LRPAP1, MAN2A1, MAP3K3, MAP4, MASP1, MAU2, MBL2, MCF2L, MDH2, MGAT5, MINK1, MMP20, MMP9, MMRN2, MOCS2, MOG, MON1A, MROH2B, MRPL28, MRPS5, MSR1, MTSS2, MTUS1, MXD1, MXD3, MYBPC1, MYH7B, MYMK, MYOC, NAT14, NECTIN2, NELFE, NICN1, NKAIN3, NLK, NME7, NPDC1, NPFFR2, NRAP, NRF1, NRP1, NRXN3, NSD1, NT5DC3, NT5M, OBP2B, OR5V1, OR6S1, ORM1, PAEP, PAK5, PAXX, PBX4, PCID2, PCIF1, PCYOX1, PDILT, PDLIM1, PEBP4, PEG10, PEPD, PEX3, PFKP, PFN1, PGLYRP2, PHACTR2, PHLPP2, PI16, PI4KB, PIGU, PIP5K1A, PKD1L3, PLAUR, PLCB4, PLD4, PLEK, PLG, PLIN4, PLRG1, PLTP, PLXDC2, PMFBP1, PNP, POGZ, POLDIP2, POM121L2, PON1, PON2, PON3, POR, PPP1R9A, PPP4R4, PRKCA, PROC, PROCR, PROZ, PRUNE1, PSRC1, PTDSS2, PTPN6, PTPRJ, PZP, QSOX1, RAB6B, RALGDS, RBP5, RELB, RFT1, RGS12, RGS14, RHAG, RIBC2, RNASE1, RNASE4, RNF123, RP1, RPA1, RPF1, RPIA, RPRD2, RPS7, RPS9, RSU1, S100Z, S1PR5, SAA2, SAA2-SAA4, SAA4, SAAL1, SARDH, SARM1, SCARA5, SCGB1A1, SDCBP2, SELP, SEMA4B, SEMA6B, SERPINA1, SERPINA10, SERPINA12, SERPINA2, SERPINA4, SERPINA5, SERPINA6, SERPINA9, SERPINF1, SETD2, SFMBT1, SFR1, SFTPB, SHBG, SHISA5, SIGLEC1, SLC17A2, SLC22A2, SLC22A3, SLC24A2, SLC2A6, SLC34A1, SLC4A4, SLK, SNX29, SOD3, SPARCL1, SPDYC, SPMIP9, SPSB1, SRPK2, SRPRB, ST3GAL1, ST3GAL4, ST3GAL6, ST6GAL1, STAB2, STAT2, STIP1, STYXL1, SURF6, SYNDIG1, TAAR1, TAAR2, TAF15, TAGLN2, TBCCD1, TDG, TEDC1, TF, TFPI, TGFBI, THSD4, TIMCC, TMEM120B, TNRC6C, TOMM40, TP53, TRAF2, TRAIP, TRIM28, TRIM29, TRIM58, TRPC4, TRPC4AP, TRPC7, TRPS1, TTC33, TUBA4A, TUBB1, TUBG1, TXNL4B, TXNRD1, TYSND1, UBE2D3, UBE2L6, UIMC1, UMOD, UQCC1, UQCC6, USP1, USP34, USP8, VAC14, VNN1, VNN2, VPREB1, WASF2, WHR1, WHRN, YEATS4, YTHDF3, YWHAB, YWHAG, ZBED11, ZBTB41, ZC3H13, ZFHX3, ZGLP1, ZNF19, ZNF23, ZNF254, ZNF385C, ZNF514, ZNF589, ZNF675, ZNF681, ZSCAN31, ZSWIM3, ZYX

Column: 41588_2025_2089_MOESM4_ESM.xlsx-ST4-Unnamed_17
Genes (391): A2M, ABI3BP, ABRACL, ACE, ADARB1, ADGRF5, ADGRG6, ADIPOQ, AGA, AGT, AHSG, ALOX12, ALX4, AMBP, ANG, ANGPTL3, ANPEP, ANXA5, AOC3, APCS, APMAP, APOA1, APOA5, APOB, APOC1, APOC2, APOC4, APOE, APOF, APOH, APOL1, APOL2, APOM, ATRN, ATXN2L, AZGP1, B2M, B3GNT8, BAIAP3, BCHE, BPIFB1, BRWD1, BST1, BTD, C1QA, C1QB, C1QC, C1R, C1RL, C1S, C1orf56, C2, C3, C4A, C4B, C4BPA, C6, C7, C8A, C8B, C8G, C9, CA2, CACNA2D1, CAMP, CAPN1, CAPN2, CAPN5, CAPNS1, CAT, CCDC175, CCDC186, CCDC90B, CCIN, CCL5, CCS, CD109, CD14, CD163, CD36, CD47, CD59, CD5L, CDH1, CDH13, CDH5, CDIN1, CDKL3, CDS1, CDSN, CETP, CFAP298, CFB, CFH, CFHR1, CFHR2, CFHR3, CFHR4, CFHR5, CFI, CFP, CHAT, CHL1, CNDP1, CNN2, CNTN1, COL18A1, COL23A1, COL6A3, COLEC10, COLEC11, COPA, CPB2, CPN1, CPN2, CPQ, CR2, CRHBP, CRISP3, CRP, CRTAC1, CSF1R, CST3, CTBS, CTNNB1, CTSB, CTSD, DBH, DBI, DEFA1B, DIAPH1, DNM1L, DPEP2, DPP4, DSCC1, DYTN, ECM1, EFEMP1, EHD3, EIF5B, EPB41L2, ERAP1, ERAP2, ERFL, ERP44, F10, F11, F12, F13A1, F13B, F2, F5, F7, FBLN1, FCGBP, FCGR3A, FCGR3B, FCN1, FCN2, FCN3, FERMT3, FETUB, FGA, FGB, FGFBP2, FGFR4, FGG, FGL1, FKBP1A, FN1, FSD1, FSIP2, FUCA1, FUCA2, GC, GGH, GLIPR2, GOLM1, GP1BA, GP6, GPD2, GPT2, GSN, GSTA1, GSTO1, GSTP1, H6PD, HABP2, HEPHL1, HFM1, HGFAC, HLA-A, HLA-B, HLA-C, HP, HPD, HPR, HPX, HRG, HSP90B1, HSPB1, HTR1D, ICAM1, ICAM2, ICOSLG, IGF1, IGF2, IGFBP3, IGFBP7, IGLL5, IHH, IL1RAP, INHBC, ISX, ITGA2, ITIH1, ITIH2, ITIH3, ITIH4, ITLN1, JAK2, JAKMIP3, KANSL1L, KCNA4, KDM5C, KIAA1958, KLKB1, KNG1, KRTDAP, LAD1, LALBA, LBP, LDHB, LGALS3, LGALS3BP, LILRA3, LIMS1, LOXHD1, LPA, LRG1, LRIG1, LRRTM2, LTA4H, LYVE1, LYZ, MAB21L2, MAGI2, MAN2A1, MASP1, MBL2, MCTP1, MDN1, MGP, MINPP1, MMP16, MMRN2, MRPS34, MST1, MYOC, NAGLU, NECTIN1, NEURL1B, NID1, NKX3-1, NRP1, NSRP1, NTNG1, OAF, OGN, OR4X1, ORM1, ORM2, PALB2, PANX2, PCOLCE, PCYOX1, PDLIM1, PEBP4, PEPD, PF4V1, PFKP, PGLYRP2, PGM1, PI16, PLA2G7, PLD4, PLEK, PLG, PLTP, PNP, PON1, PON3, POSTN, PPIA, PPP1R12B, PRAP1, PRDX1, PRG2, PRG4, PROC, PROCR, PROZ, PSMB6, PSMB8, PTPRB, PTPRJ, PTPRM, PVR, PXK, PZP, QSOX1, RBP4, RNASE1, RNASE4, RNF20, RNH1, RPE65, RSU1, S100A8, S100A9, SAA1, SAA2, SAA4, SAE1, SAR1A, SCGB1A1, SCGB3A1, SELENOP, SELL, SELP, SEMA4B, SERPINA1, SERPINA10, SERPINA11, SERPINA3, SERPINA4, SERPINA5, SERPINA6, SERPIND1, SERPINF1, SERPING1, SERTAD4, SFTPB, SH3BGRL3, SHBG, SHH, SHISA7, SLIT1, SOCS5, SOD3, SPARCL1, SPATA33, SPP2, SPTBN4, SSC5D, TAFAZZIN, TAGLN2, TCAF1, TCP11L1, TCTN3, TDP1, TF, TFPI, TFRC, TGFBI, THAP5, THBS4, TMEM39B, TNC, TNXB, TRIM42, TRPM2, TSHZ3, TSPOAP1, TTC24, TUBA4A, TUBB1, UBE2L3, UMOD, VNN1, VTN, VWF, WNT16, YTHDC2, YWHAB, ZFYVE1, ZNF506, ZNF594, ZNF853, ZSWIM9, ZYX

Column: 41588_2025_2089_MOESM4_ESM.xlsx-ST10-Unnamed_3
Genes (227): ADGRF5, ADIPOQ, AGA, AGT, AHSG, ALOX12, ALX4, AMBP, ANG, ANGPTL3, ANXA5, AOC3, APMAP, APOA1, APOA5, APOB, APOC1, APOC2, APOC4, APOE, APOF, APOL1, APOL2, APOM, ATXN2L, B2M, B3GNT8, BAIAP3, BCHE, BST1, BTD, C1QA, C1QB, C1QC, C1R, C1RL, C1S, C1orf56, C3, C4A, C4B, C4BPA, C7, C8A, C8B, C8G, CAMP, CCDC175, CCDC186, CD109, CD163, CD59, CD5L, CDH1, CDH13, CDH5, CDKL3, CDS1, CDSN, CETP, CFB, CFH, CFHR1, CFHR2, CFHR3, CFHR4, CFHR5, CFI, CFP, CHAT, CHL1, CNN2, COL23A1, COLEC10, COLEC11, CPN1, CPN2, CPQ, CRP, CRTAC1, CSF1R, CTBS, CTNNB1, DEFA1B, DIAPH1, DYTN, ECM1, EFEMP1, EHD3, ERAP1, ERAP2, ERP44, F11, F12, F13A1, F13B, F5, F7, FCGR3A, FCGR3B, FCN2, FCN3, FETUB, FGFBP2, FGFR4, FN1, FSD1, FUCA1, FUCA2, GC, GGH, GOLM1, GP6, H6PD, HGFAC, HLA-B, HLA-C, HP, HPR, HRG, HSP90B1, HSPB1, HTR1D, ICAM1, ICAM2, ICOSLG, IGF2, IGFBP3, IHH, IL1RAP, INHBC, ITIH3, ITIH4, KDM5C, KLKB1, KNG1, KRTDAP, LAD1, LALBA, LBP, LDHB, LGALS3BP, LILRA3, LPA, LRIG1, LYVE1, MAB21L2, MAGI2, MASP1, MBL2, MCTP1, MDN1, MINPP1, MRPS34, MST1, NEURL1B, NID1, NRP1, NSRP1, OAF, OGN, PALB2, PANX2, PCOLCE, PCYOX1, PEPD, PF4V1, PI16, PLA2G7, PLEK, PLG, PLTP, PON1, POSTN, PRG4, PROC, PROCR, PROZ, PSMB8, PTPRM, PVR, PXK, QSOX1, RNASE4, RNF20, SAA1, SCGB1A1, SELL, SELP, SERPINA1, SERPINA10, SERPINA11, SERPINA3, SERPINA4, SERPINA5, SERPIND1, SERPINF1, SFTPB, SHBG, SHISA7, SLIT1, SPARCL1, SPP2, SPTBN4, SSC5D, TAFAZZIN, TAGLN2, TCAF1, TCTN3, TDP1, TF, TGFBI, THAP5, TMEM39B, TNC, TRIM42, TRPM2, TSHZ3, TTC24, TUBB1, UMOD, VTN, VWF, WNT16, YTHDC2, YWHAB, ZNF594

Column: 41588_2025_2089_MOESM4_ESM.xlsx-ST10-Unnamed_4
Genes (184): ABCA8, ABO, ACTL6B, ADIPOQ, AGA, AGT, AIG1, ANG, ANXA5, ANXA9, APEH, APMAP, APOA1, APOA5, APOB, APOE, ASIP, B3GNT8, B4GALNT3, BCAM, BCL3, BNIPL, BST1, BTD, BTN3A3, C1S, C1orf53, C2orf42, C3, C4BPA, C6, C8A, C8B, CACNA2D2, CD109, CD59, CELSR3, CETP, CFH, CFHR4, CFHR5, CHL1, CLPTM1, CNN2, COLEC11, CPN1, CPN2, CPNE1, CRB1, CRTAC1, CXCL6, DAG1, DCBLD2, DENND1B, DHODH, DHX38, ECM1, EFEMP1, EHD3, EMG1, ERAP1, F10, F11, F12, F13A1, F13B, F5, FBXW5, FCN2, FIRRM, FN1, FUT2, GBGT1, GC, GLT8D1, GNPTAB, GPANK1, GRAMD1B, GSS, GYS2, HGFAC, HLA-DPA1, HLA-DRB1, HM13, HPS5, HSP90B1, HSPA1B, HYDIN, ICOSLG, IGF2R, IGFBP3, IL1RAP, IL34, IPPK, ITIH3, ITIH4, KCNT2, KLHL8, KLKB1, LBP, LNPEP, LPA, MAP4, MAU2, MBL2, MCF2L, MGAT5, MINK1, MMP9, MXD3, NAT14, NECTIN2, NELFE, NRP1, NSD1, OR6S1, PBX4, PCIF1, PCYOX1, PDILT, PEPD, PHLPP2, PI16, PKD1L3, PLAUR, PLEK, PLG, PLTP, PLXDC2, PMFBP1, POLDIP2, PON1, PROC, PROCR, PSRC1, QSOX1, RBP5, RELB, RFT1, RGS12, RNF123, RP1, SCARA5, SCGB1A1, SELP, SERPINA1, SERPINA4, SERPINA5, SERPINA6, SERPINF1, SETD2, SFTPB, SHBG, SHISA5, SIGLEC1, SLC17A2, SLC22A3, SLC34A1, SNX29, ST3GAL1, ST3GAL4, ST6GAL1, STAB2, STAT2, TAGLN2, TF, TGFBI, TMEM120B, TOMM40, TP53, TRAIP, TRIM29, TRPC4AP, TUBB1, TUBG1, TXNL4B, UBE2D3, UMOD, UQCC1, USP1, USP8, WHR1, YWHAB, ZBTB41

Column: 41588_2025_2089_MOESM4_ESM.xlsx-ST12-Unnamed_6
Genes (104): ABRACL, ACE, ADGRG6, AGT, AMBP, ANGPTL3, ANPEP, AOC3, APCS, APOA5, APOC1, APOC2, APOC4, APOE, APOF, AZGP1, B3GNT8, BPIFB1, C1R, C1S, C2, C4A, C4B, C9, CAPN1, CCS, CD14, CETP, CFB, CFH, CFHR1, CFHR2, CFHR3, CFHR4, CFHR5, COLEC11, CPN1, CPN2, CR2, CTSB, CTSD, DPP4, ECM1, EFEMP1, ERAP2, F11, F12, F13B, F2, FBLN1, FCGR3A, FCN3, FGL1, FN1, GP1BA, GSTP1, H6PD, HGFAC, HLA-A, HLA-B, HP, HPR, HRG, ICAM1, IGFBP3, INHBC, ITIH3, ITIH4, KNG1, LPA, LYZ, MGP, MST1, OAF, OGN, PCYOX1, PEPD, PLG, PLTP, PNP, PRDX1, PROC, PROCR, PROZ, PTPRJ, PVR, SAR1A, SELENOP, SELL, SERPINA1, SERPINA6, SERPINF1, SHBG, SHH, SPARCL1, SSC5D, TFPI, TNC, TNXB, TUBA4A, UMOD, VTN, YWHAB, ZYX

Column: 41588_2025_2089_MOESM4_ESM.xlsx-ST13-Unnamed_5
Genes (337): A2M, ABI3BP, ABRACL, ACE, ADARB1, ADGRG6, ADIPOQ, AGT, AHSG, ALOX12, ALX4, AMBP, ANG, ANGPTL3, ANPEP, ANXA5, AOC3, APCS, APMAP, APOA1, APOA5, APOB, APOC1, APOC2, APOC4, APOE, APOF, APOH, APOL1, APOL2, APOM, ATRN, ATXN2L, AZGP1, B2M, B3GNT8, BAIAP3, BCHE, BPIFB1, BRWD1, BST1, BTD, C18orf63, C1QA, C1QB, C1QC, C1R, C1RL, C1S, C1orf56, C2, C3, C4A, C4B, C4BPA, C6, C7, C8A, C8B, C8G, C9, CA2, CACNA2D1, CAMP, CAPN1, CAPN2, CAPNS1, CAT, CCDC186, CCDC90B, CCIN, CCL5, CD109, CD14, CD163, CD36, CD47, CD5L, CDH1, CDH13, CDH5, CDKL3, CDSN, CETP, CFAP298, CFB, CFH, CFHR1, CFHR3, CFHR4, CFHR5, CFI, CFP, CHAT, CHL1, CNDP1, CNN2, CNTN1, COL18A1, COL23A1, COL6A3, COLEC10, COLEC11, CPB2, CPN1, CPN2, CPQ, CR2, CRHBP, CRISP3, CRP, CRTAC1, CSF1R, CST3, CTBS, CTNNB1, CTSD, DBH, DBI, DIAPH1, DNM1L, DPEP2, DPP4, DYTN, ECM1, EFEMP1, EHD3, EIF5B, EPB41L2, F10, F11, F12, F13A1, F13B, F2, F5, F7, FBLN1, FCGBP, FCGR3A, FCGR3B, FCN2, FCN3, FERMT3, FETUB, FGA, FGB, FGFBP2, FGFR4, FGG, FGL1, FKBP1A, FN1, FSD1, FSIP2, FUCA1, FUCA2, GC, GGH, GLIPR2, GOLM1, GP1BA, GPT2, GSN, GSTA1, GSTO1, GSTP1, H6PD, HABP2, HEPHL1, HFM1, HGFAC, HLA-A, HLA-B, HP, HPD, HPR, HPX, HRG, HSP90B1, HSPB1, HTR1D, ICAM1, ICAM2, ICOSLG, IGF1, IGF2, IGFBP3, IGFBP7, IGLL5, IHH, IL1RAP, INHBC, ISX, ITGA2, ITIH1, ITIH2, ITIH3, ITIH4, JAKMIP3, KCNA4, KDM5C, KIAA1958, KLKB1, KNG1, KRTDAP, LAD1, LBP, LDHB, LGALS3, LGALS3BP, LILRA3, LIMS1, LOXHD1, LPA, LRG1, LRIG1, LRRTM2, LTA4H, LYVE1, LYZ, MAB21L2, MAGI2, MAN2A1, MASP1, MBL2, MCTP1, MDN1, MGP, MINPP1, MMP16, MMRN2, MRPS34, MST1, NAGLU, NECTIN1, NID1, NKX3-1, NRP1, NSRP1, NTNG1, OAF, OGN, OR4X1, ORM1, ORM2, PALB2, PANX2, PCOLCE, PCYOX1, PDLIM1, PEBP4, PEPD, PGLYRP2, PI16, PLA2G7, PLD4, PLEK, PLG, PLTP, PNP, PON1, PON3, POSTN, PPIA, PRAP1, PRDX1, PRG2, PRG4, PROC, PROCR, PROZ, PSMB6, PSMB8, PTPRB, PTPRJ, PTPRM, PVR, PZP, QSOX1, RBP4, RNASE4, RNH1, RSU1, S100A8, S100A9, SAA1, SAA2, SAA4, SAE1, SELENOP, SELL, SELP, SEMA4B, SERPINA1, SERPINA10, SERPINA11, SERPINA3, SERPINA4, SERPINA5, SERPINA6, SERPIND1, SERPINF1, SERPING1, SFTPB, SH3BGRL3, SHBG, SHH, SHISA7, SLIT1, SOCS5, SOD3, SPARCL1, SPP2, SPTBN4, TAFAZZIN, TAGLN2, TCAF1, TCTN3, TF, TFRC, TGFBI, THBS4, TNC, TRIM42, TSHZ3, TSPOAP1, TTC24, TUBA4A, UMOD, VNN1, VTN, VWF, YTHDC2, ZFYVE1, ZSWIM9, ZYX

Column: 41588_2025_2089_MOESM4_ESM.xlsx-ST14-Unnamed_5
Genes (330): A2M, ABI3BP, ACE, ADARB1, ADGRG6, ADIPOQ, AGT, AHSG, ALX4, AMBP, ANG, ANGPTL3, ANPEP, AOC3, APCS, APMAP, APOA1, APOA5, APOB, APOC1, APOC2, APOC4, APOE, APOF, APOH, APOL1, APOL2, APOM, ATRN, ATXN2L, AZGP1, B2M, B3GNT8, BAIAP3, BCHE, BPIFB1, BRWD1, BST1, BTD, C18orf63, C1QA, C1QB, C1QC, C1R, C1RL, C1S, C1orf56, C2, C3, C4A, C4B, C4BPA, C6, C7, C8A, C8B, C8G, C9, CA2, CACNA2D1, CAMP, CAPN5, CAT, CCDC90B, CCIN, CD109, CD14, CD163, CD59, CD5L, CDH1, CDH13, CDH5, CDIN1, CDKL3, CDS1, CDSN, CETP, CFB, CFH, CFHR1, CFHR2, CFHR3, CFHR4, CFHR5, CFI, CFP, CHAT, CHL1, CNDP1, CNTN1, COL18A1, COL23A1, COL6A3, COLEC10, COLEC11, COPA, CPB2, CPN1, CPN2, CPQ, CR2, CRISP3, CRP, CRTAC1, CSF1R, CST3, CTBS, CTNNB1, CTSB, CTSD, DBH, DEFA1B, DPEP2, DPP4, DSCC1, DYTN, ECM1, EFEMP1, EIF5B, EPB41L2, ERAP2, ERFL, F10, F11, F12, F13A1, F13B, F2, F5, F7, FBLN1, FCGBP, FCGR3A, FCGR3B, FCN2, FCN3, FERMT3, FETUB, FGA, FGB, FGFBP2, FGFR4, FGG, FGL1, FN1, FSD1, FSIP2, FUCA1, FUCA2, GC, GGH, GLIPR2, GOLM1, GP1BA, GPT2, GSN, GSTA1, GSTO1, H6PD, HABP2, HEPHL1, HGFAC, HLA-A, HLA-B, HP, HPD, HPR, HPX, HRG, HSP90B1, HTR1D, ICAM1, ICAM2, ICOSLG, IGF1, IGF2, IGFBP3, IGFBP7, IGLL5, IHH, IL1RAP, INHBC, ISX, ITGA2, ITIH1, ITIH2, ITIH3, ITIH4, ITLN1, JAKMIP3, KDM5C, KIAA1958, KLKB1, KNG1, KRTDAP, LAD1, LALBA, LBP, LDHB, LGALS3BP, LILRA3, LOXHD1, LPA, LRG1, LRIG1, LRRTM2, LTA4H, LYVE1, LYZ, MAN2A1, MASP1, MBL2, MCTP1, MDN1, MGP, MINPP1, MMP16, MMRN2, MRPS34, MST1, MYOC, NAGLU, NECTIN1, NEURL1B, NID1, NKX3-1, NRP1, NSRP1, OAF, OGN, OR4X1, ORM1, ORM2, PALB2, PANX2, PCOLCE, PCYOX1, PEBP4, PEPD, PGLYRP2, PI16, PLA2G7, PLG, PLTP, PON1, PON3, POSTN, PPIA, PRAP1, PRDX1, PRG2, PRG4, PROC, PROCR, PROZ, PSMB6, PSMB8, PTPRB, PTPRJ, PTPRM, PVR, PXK, PZP, QSOX1, RBP4, RNASE1, RNASE4, RNF20, RNH1, S100A8, S100A9, SAA1, SAA2, SAA4, SAE1, SCGB3A1, SELENOP, SELL, SEMA4B, SERPINA1, SERPINA10, SERPINA11, SERPINA3, SERPINA4, SERPINA5, SERPINA6, SERPIND1, SERPINF1, SERPING1, SERTAD4, SFTPB, SHBG, SHH, SHISA7, SLIT1, SOD3, SPARCL1, SPATA33, SPP2, SPTBN4, SSC5D, TAFAZZIN, TAGLN2, TCAF1, TCP11L1, TCTN3, TDP1, TF, TFPI, TFRC, TGFBI, THAP5, THBS4, TMEM39B, TNC, TNXB, TRIM42, TRPM2, TSHZ3, TSPOAP1, TTC24, UMOD, VNN1, VTN, VWF, YTHDC2, ZFYVE1, ZNF506, ZSWIM9

Column: 41588_2025_2089_MOESM6_ESM.xlsx-Fig_3a-Gene_name
Genes (422): A2M, ABI3BP, ABRACL, ACAN, ACE, ADAMTSL4, ADARB1, ADGRF5, ADGRG6, ADIPOQ, AGA, AGT, AHSG, ALOX12, ALX4, AMBP, ANG, ANGPTL3, ANPEP, ANXA5, AOC3, APCS, APMAP, APOA1, APOA2, APOA5, APOB, APOC1, APOC2, APOC4, APOE, APOF, APOH, APOL1, APOL2, APOM, APP, ATRN, ATXN2L, AZGP1, B2M, B3GNT8, BAIAP3, BCHE, BPIFB1, BRWD1, BST1, BTD, C18orf63, C1QA, C1QB, C1QC, C1R, C1RL, C1S, C1orf56, C2, C3, C3orf85, C4A, C4B, C4BPA, C6, C7, C8A, C8B, C8G, C9, CA2, CACNA2D1, CALM1, CAMP, CAPN1, CAPN2, CAPN5, CAPNS1, CAT, CCDC175, CCDC186, CCDC90B, CCIN, CCL5, CCS, CD109, CD14, CD163, CD36, CD47, CD59, CD5L, CD93, CDH1, CDH13, CDH5, CDIN1, CDKL3, CDS1, CDSN, CETP, CFAP298, CFB, CFH, CFHR1, CFHR2, CFHR3, CFHR4, CFHR5, CFI, CFP, CHAT, CHL1, CLTC, CNDP1, CNN2, CNTN1, COL18A1, COL23A1, COL6A3, COLEC10, COLEC11, COPA, CORO1C, CPB2, CPN1, CPN2, CPQ, CR2, CRHBP, CRISP3, CRP, CRTAC1, CSF1R, CST3, CTBS, CTNNB1, CTSB, CTSD, DBH, DBI, DEFA1B, DIAPH1, DNM1L, DPEP2, DPP4, DSCC1, DYTN, ECM1, EFEMP1, EHD3, EIF5B, EPB41L2, ERAP1, ERAP2, ERFL, ERP44, EXTL2, F10, F11, F12, F13A1, F13B, F2, F5, F7, FBLN1, FCGBP, FCGR3A, FCGR3B, FCN1, FCN2, FCN3, FERMT3, FETUB, FGA, FGB, FGFBP2, FGFR4, FGG, FGL1, FKBP1A, FLT4, FN1, FSD1, FSIP2, FUCA1, FUCA2, GAPDH, GC, GGH, GLIPR2, GOLM1, GP1BA, GP6, GPD2, GPT2, GSN, GSTA1, GSTO1, GSTP1, H6PD, HABP2, HEPHL1, HFM1, HGFAC, HLA-A, HLA-B, HLA-C, HP, HPD, HPR, HPX, HRG, HSP90B1, HSPB1, HTR1D, ICAM1, ICAM2, ICOSLG, IGF1, IGF2, IGFBP3, IGFBP7, IGLL5, IHH, IL1RAP, IL6ST, INHBC, IQGAP2, ISX, ITGA2, ITIH1, ITIH2, ITIH3, ITIH4, ITLN1, JAK2, JAKMIP3, KANSL1L, KCNA4, KDM5C, KIAA1958, KLKB1, KNG1, KRT9, KRTDAP, LAD1, LALBA, LAMP1, LBP, LCP1, LDHB, LGALS3, LGALS3BP, LILRA3, LIMS1, LOC102723407, LOXHD1, LPA, LRG1, LRIG1, LRRTM2, LTA4H, LTF, LYVE1, LYZ, MAB21L2, MAGEB6B, MAGI2, MAN2A1, MAPRE2, MARCO, MASP1, MBL2, MCTP1, MDN1, MGP, MINPP1, MMP16, MMRN2, MRPS34, MST1, MYOC, NAGLU, NECTIN1, NEURL1B, NID1, NKX3-1, NME3, NRP1, NSRP1, NTNG1, OAF, OGN, OLFM1, OR4X1, ORM1, ORM2, OSMR, PALB2, PANX2, PARK7, PCOLCE, PCYOX1, PDLIM1, PEBP4, PEPD, PF4V1, PFKP, PGLYRP2, PGM1, PI16, PLA2G7, PLD4, PLEK, PLG, PLTP, PLXDC2, PNP, PON1, PON3, POSTN, PPIA, PPP1R12B, PRAP1, PRDX1, PRG2, PRG4, PROC, PROCR, PROZ, PSMB6, PSMB8, PTPRB, PTPRJ, PTPRM, PVR, PXK, PZP, QSOX1, RBP4, RNASE1, RNASE4, RNF20, RNH1, RPE65, RSU1, S100A4, S100A8, S100A9, SAA1, SAA2, SAA4, SAE1, SAR1A, SCGB1A1, SCGB3A1, SELENOP, SELL, SELP, SEMA4B, SERPINA1, SERPINA10, SERPINA11, SERPINA3, SERPINA4, SERPINA5, SERPINA6, SERPIND1, SERPINF1, SERPING1, SERTAD4, SFTPB, SH3BGRL3, SHBG, SHH, SHISA7, SLC3A2, SLIT1, SOCS5, SOD3, SPARCL1, SPATA33, SPP2, SPTBN4, SSC5D, ST3GAL6, TAFAZZIN, TAGLN2, TCAF1, TCP11L1, TCTN3, TDP1, TF, TFPI, TFRC, TGFBI, THAP5, THBS4, TMEM39B, TNC, TNXB, TRIM42, TRPM2, TSHZ3, TSPOAP1, TTC24, TUBA4A, TUBB1, UBE2L3, UMOD, VNN1, VTN, VWF, WNT16, YTHDC2, YWHAB, ZFYVE1, ZNF506, ZNF594, ZNF853, ZSWIM9, ZYX

Column: 41588_2025_2089_MOESM16_ESM.xlsx-Extended_Data_Fig_7a-source
Genes (108): ABRACL, ACE, ADGRG6, AGT, AMBP, ANGPTL3, ANPEP, AOC3, APCS, APOA5, APOC1, APOC2, APOC4, APOE, APOF, AZGP1, B3GNT8, BPIFB1, C1R, C1S, C2, C4A, C4B, C9, CAD, CAPN1, CCS, CD14, CETP, CFB, CFH, CFHR1, CFHR2, CFHR3, CFHR4, CFHR5, COLEC11, CPN1, CPN2, CR2, CTSB, CTSD, DBP, DPP4, ECM1, EFEMP1, ERAP2, F11, F12, F13B, F2, FBLN1, FCGR3A, FCN3, FGL1, FN1, GP1BA, GPT, GSTP1, H6PD, HGFAC, HLA-A, HLA-B, HP, HPR, HRG, ICAM1, IGFBP3, INHBC, ITIH3, ITIH4, KNG1, LDHB, LPA, LYZ, MGP, MST1, OAF, OGN, PCYOX1, PEPD, PLG, PLTP, PNP, PRDX1, PROC, PROCR, PROZ, PTPRJ, PVR, SAR1A, SELENOP, SELL, SERPINA1, SERPINA6, SERPINF1, SHBG, SHH, SPARCL1, SSC5D, TFPI, TNC, TNXB, TUBA4A, UMOD, VTN, YWHAB, ZYX
